Paper: PMC12257826
Gene lists read by software from the paper's tables and supplementary files (Rummagene). Names were converted to human gene symbols, whatever the organism studied; row order is not kept.

Column: 13024_2025_874_MOESM1_ESM.xlsx-1-Supplementary_Table_1_Consensus_866_differential_abundance_proteins_DAPs_in_AD_and_their_changes_in_mouse_models
Genes (862): A4GALT, AAMP, ABCC5, ABHD14B, ABHD2, ABR, ABRACL, ABRAXAS1, ACADL, ACHE, ACSM5, ACSS3, ACTN2, ADAM11, ADAM17, ADAM28, ADAMTS1, ADAMTS2, ADCY1, ADCYAP1, ADGRA1, ADGRB1, ADGRG1, ADH5, ADIRF, ADORA1, AFAP1L1, AFF4, AFG1L, AGAP2, AGBL4, AIFM3, AKAP8L, AKR1C1, AKR1C4, ALDH1L2, ALDH9A1, ALKBH6, ALPL, AMD1, AMPD2, ANKRD24, ANKRD34A, ANKRD34C, ANKRD45, ANKS6, ANO5, ANO6, ANOS1, ANXA1, ANXA5, AOX1, AP1G2, AP3M2, APCS, APOBR, APOE, ARC, ARFGAP2, ARHGAP27, ARHGAP6, ARHGAP9, ARHGEF5, ARL11, ARL5B, ARVCF, ASAP2, ASL, ASNS, ASPNAT, ATP1A1, ATP1A3, ATP1A4, ATP23, ATP5F1A, ATP5F1E, ATP5PO, ATP8A1, B3GALT1, BACE1, BAG3, BASP1, BBOX1, BCKDK, BCO2, BDH2, BDNF, BIRC2, BLVRB, BMPR1A, BOLA2, BRD2, BRD3, BRPF1, C1QTNF5, C3, C3orf80, C4A, C4B, C4BPA, C4BPB, C5AR1, CA13, CA2, CA3, CA8, CABP1, CACHD1, CACNA1B, CACNG2, CACNG8, CALCOCO2, CAMK1G, CAMK4, CAMKK2, CAPG, CAPN2, CAPS, CASKIN1, CASP6, CASP8, CBLN4, CBX5, CCDC28A, CCDC3, CCDC91, CCDC9B, CD109, CD180, CD209, CD276, CD2AP, CD44, CD58, CDC42, CDC50A, CDH10, CDH12, CDH20, CDH22, CDH9, CDK2, CDK5R2, CEMIP, CEMIP2, CEND1, CEP63, CETN3, CFAP210, CFAP52, CFAP99, CFD, CFH, CFHR1, CHADL, CHGA, CHML, CHRDL1, CHRM3, CHST11, CHST6, CLDN10, CLEC2L, CLK1, CLU, CMTM3, CNGA3, CNTNAP3B, COA6, COL11A1, COL15A1, COL25A1, COL4A4, COQ9, CORO2A, COX19, COX8A, CPE, CPLX1, CPN2, CPNE6, CPNE9, CPVL, CRACDL, CREBL2, CRELD1, CRH, CRLF1, CTHRC1, CTSS, CXCL12, CXCL16, CYBA, CYBB, CYP2S1, CYP4F11, CYP4F12, CYP4F2, CYP4F3, CYRIB, CZIB, DAP3, DAPK1, DBI, DCTPP1, DDAH2, DDR2, DEK, DERA, DGCR6, DGKG, DGKH, DGKI, DGKZ, DHPS, DHRS3, DIRAS1, DKK3, DLD, DLK2, DLST, DNAJC12, DNAJC19, DNASE2, DOC2B, DOCK4, DOK1, DOK3, DPP6, DPYD, DRC4, DTX3L, DTX4, DUSP9, EEPD1, EFNA3, EI24, EIF1AY, ELK1, EMILIN1, EMP3, EMX1, ENSA, ENTPD2, EPHX4, ETF1, EVI5L, EZH2, EZR, F10, F9, FABP5, FABP7, FAHD1, FAM114A1, FAM117B, FAM194C, FAM199X, FAM3A, FAM50A, FARSA, FARSB, FASTKD5, FAXC, FBL, FBP1, FBP2, FBXL16, FCN1, FDX2, FEM1C, FERMT3, FGL1, FGL2, FHIP1B, FHL1, FJX1, FLT1, FNDC10, FOXG1, FRZB, FSTL1, FUNDC2, FXYD7, FZD7, G3BP2, GAB2, GABRA1, GALM, GALNT16, GALNT7, GAS7, GBP3, GDF10, GFAP, GFRA2, GGA3, GHITM, GJA1, GJB6, GMPR, GNA12, GNG12, GPC4, GPC5, GPCPD1, GPNMB, GPR158, GPR21, GPT, GRIA3, GRK2, GRK3, GRN, GSTA4, H1-5, H2AC21, H3-3A, H3C15, HABP4, HBA1, HBB, HBD, HCN1, HDAC9, HDGF, HEPACAM, HERPUD2, HGF, HHAT, HHIPL1, HIVEP3, HLA-DRA, HLA-DRB3, HLA-DRB4, HMGA1, HMGN5, HNMT, HPGDS, HPR, HSPB1, HSPB2, HSPB6, HSPB8, HTR1B, HTRA1, HVCN1, HYOU1, ICAM1, IDH1, IFI30, IFI35, IGF1, IGFBP5, IGSF9B, IL17D, IL17RB, IL18, IL33, IL4I1, INVS, IP6K2, IPCEF1, IRGQ, ISYNA1, ITGA2B, ITGA3, ITGA5, ITGA6, ITGA7, ITGAL, ITGAV, ITGAX, ITGB2, ITGB3, ITGB4, ITIH4, ITPKB, ITPRID2, KANK2, KANK4, KBTBD3, KBTBD7, KCNMB4, KCNN1, KCNN3, KCTD7, KEAP1, KIF5A, KIF5C, KLC2, KLHL3, KMT5B, KNDC1, KRTCAP2, KYNU, LAIR1, LARP4B, LCP1, LDOC1, LFNG, LGI2, LIMS1, LINGO1, LINGO3, LMTK1, LMTK2, LNP1, LPCAT4, LPIN1, LPL, LRPPRC, LRRC4B, LRRC57, LRRC73, LRRC75A, LRRN3, LRRTM3, LRTM2, LRTM3, LSP1, LTF, LUC7L, LUC7L2, LUC7L3, MACROD1, MACROH2A2, MAGEE1, MALT1, MAOB, MAP2K6, MAP2K7, MAP3K5, MAP3K6, MAP3K9, MAPDA, MAPK1, MAPK8IP3, MAPT, MASP1, MATN2, MDK, MEGF9, MELTF, MGAT1, MGP, MGST3, MICALL2, MIGA1, MITD1, MLIP, MMP24, MNS1, MOB1A, MOB3C, MPP3, MPZ, MRPL30, MRPL42, MRPS10, MRPS16, MRPS18B, MRPS2, MRPS22, MRPS23, MRPS24, MRPS25, MRPS35, MRPS7, MRPS9, MSR1, MT-ND4, MT-ND5, MT1E, MT2A, MTBP, MTTP, MYH7B, NACC2, NAP1L3, NAPG, NCALD, NCBP2AS2, NCF4, NDP, NDRG2, NDRG4, NDUFA10, NDUFA11, NDUFA2, NDUFA3, NDUFA5, NDUFA6, NDUFA7, NDUFAF7, NDUFB7, NDUFC1, NECAB1, NECAP1, NECTIN2, NEURL1, NF1, NFATC2, NFKBIA, NGEF, NHLRC2, NLGN4Y, NLK, NME5, NMI, NOB1, NOCT, NOG, NOSIP, NPNT, NPTX2, NPY, NRG2, NRIP1, NRIP2, NRN1, NT5C3B, NT5DC3, NTN1, NTN3, NUDT14, NUP58, NWD2, NXPH1, OBI1, ODF2, OGDHL, OLFM1, OLFM2, OLFM3, OLFML3, OPA3, OPRK1, OR1M1, OXA1L, P2RX4, PADI2, PAFAH1B3, PAIP2, PAIP2B, PALM3, PAQR8, PARVG, PBXIP1, PCDH1, PCDHGC5, PCOLCE, PCP4, PCSK1, PCYOX1L, PDCD4, PDE5A, PDGFC, PDGFD, PDGFRA, PDGFRB, PDHA1, PDK1, PDK2, PDK3, PDLIM4, PDLIM5, PDS5B, PDYN, PDZD2, PDZRN3, PEG10, PGAM5, PGM2, PGM3, PHF24, PHGDH, PHYHD1, PHYKPL, PIRT, PJA2, PKP1, PLBD1, PLCD1, PLCD3, PLCXD2, PLEC, PLOD1, PLOD2, PLP2, PLPP1, PLPP3, PLSCR4, PLXNA3, POLE3, POLR2I, POLRMT, PON3, PORCN, PPBP, PPEF1, PPIP5K2, PPP2R5B, PRAG1, PRAM1, PRDX1, PRKAB2, PRKCD, PRKG1, PROS1, PRPF38B, PRPH, PRRT2, PSD2, PSMB10, PSMB8, PSME1, PSME2, PSTPIP1, PTCD3, PTER, PTGR2, PTN, PTPRC, PTRHD1, PTX3, PUDP, PXDC1, PXN, PYCARD, R3HDM1, R3HDM2, RAB26, RAB27A, RAB27B, RAB32, RAB43, RABEP2, RAPGEF1, RASA4, RBBP7, RBBP9, RBKS, RBM41, RBM4B, RCBTB2, RCHY1, RELL1, RELL2, RENBP, RET, RETREG2, REV3L, RGCC, RGS4, RHPN2, RILPL2, RIN2, RIOK3, RNASE4, RNASE6, RND2, RNF14, RPH3A, RPL34, RPS6KA1, RPS6KA2, RPS6KA5, RRAD, RRM1, RSPO3, S100A2, S100A4, S100A6, SAA4, SAMD14, SAMHD1, SARS2, SASS6, SAT2, SATB2, SBSPON, SCGN, SCIN, SCN7A, SCUBE1, SDC2, SEC14L5, SELENOH, SELENOP, SESN1, SESTD1, SFRP1, SFT2D2, SGSM2, SH3BGR, SHC3, SHD, SHISA4, SHISA7, SHISA8, SIL1, SKAP2, SLC18A3, SLC19A3, SLC1A5, SLC1A7, SLC22A23, SLC25A16, SLC25A22, SLC25A29, SLC25A3, SLC25A36, SLC25A46, SLC2A3, SLC30A3, SLC35A3, SLC35B3, SLC38A2, SLC39A12, SLC39A14, SLC43A2, SLC45A4, SLC46A1, SLC4A10, SLC4A8, SLC5A3, SLC5A7, SLC6A9, SLC7A11, SLC7A2, SLC7A3, SLC7A8, SLCO2A1, SLIRP, SLIT2, SLIT3, SMAD4, SMC1A, SMOC1, SNAP25, SNAPC3, SNN, SNX21, SOAT1, SORCS1, SORCS3, SOX2, SOX6, SP7, SPCS1, SPINDOC, SPINT1, SPOCK2, SPOCK3, SPON1, SPP1, SPR, SPRED3, SQSTM1, SRGN, SRR, SRXN1, SSH3, SST, SSX2IP, STAC2, STAT2, STAT4, STEAP3, STK33, STX1B, SULF2, SYNE2, SYNM, SYNPO, SYT12, TAC3, TAGLN3, TAMALIN, TBXA2R, TCHP, TEF, TEP1, TGFB2, THSD7A, TIMP1, TIMP2, TIMP3, TLR2, TMEFF2, TMEM121B, TMEM222, TMEM43, TMEM47, TMEM67, TMT1B, TMX1, TNIP2, TNKS2, TOMM34, TOMM40, TOMM5, TPBG, TPH2, TPP2, TRAF1, TREM2, TRIM25, TRIM36, TRIM5, TRIM9, TRIP6, TSFM, TSGA10, TSPAN7, TSPO, TTC19, TUBE1, TUSC3, UBASH3B, UBE4B, UBTD1, UCHL5, UIMC1, UNC5B, UNC93B1, UPF3B, UPP1, UQCRC2, USP11, VAT1L, VAV1, VCAM1, VCPKMT, VEGFB, VGF, VIM, VIP, VMA12, VSIG4, VSTM2A, VWA7, VWC2, VWC2L, WBP2, WFS1, WLS, WNT2B, WNT3, WNT5A, WNT5B, WNT7A, WSB2, YJEFN3, YPEL5, ZAP70, ZC3H15, ZCCHC2, ZDHHC1, ZFP36L1, ZNF185

Column: 13024_2025_874_MOESM1_ESM.xlsx-3-Supplementary_Table_3_Top_candidate_biomarkers_for_AD_in_different_biofluids
Genes (44): ADD2, ALDOA, ANXA4, APOA4, APOC3, CAP1, CAPZA1, CFL2, CPB2, CPVL, CST2, CTSC, CTSH, CYFIP1, DDC, EHD4, F10, FN1, GNS, GSTA1, IVD, LDHB, MIF, MYL6, OTUB1, PKM, PLD3, PLS1, RPS3, S100A9, SAA2, SELENOP, SLC4A4, SMOC1, SPON1, STATH, STIP1, THOP1, TREM1, TTR, TWF1, YWHAB, YWHAG, YWHAZ
